Paper: PMC10030590
Source: Rummagene, which extracts columns of genes from supplementary tables. Genes are given as human symbols even where the study used another organism, and not in the table's order.

Column: 41467_2023_Article_37173.nxml--Closest_gene_s
Caption: The GWAS initially revealed **1**  Variants associated with CMR-derived left ventricular mass index in the mixed-ancestry GWASCLCN6TTNCCDC141HSPA4CENPWSYNPO2LMYBPC3KDM2BIGF1RPDXDC1MAPTWNT3ADAMTS10
Genes (13): TTN, WNT3, PDXDC1, ADAMTS10, CLCN6, KDM2B, CCDC141, MYBPC3, MAPT, HSPA4, CENPW, SYNPO2L, IGF1R
